Gene lists read by software from the paper's tables and supplementary files (Rummagene). Names were converted to human gene symbols, whatever the organism studied; row order is not kept.

Genes (2161): DACH1, OAF, MMGT1, MAPK8IP1, MACROH2A1, CDH11, MMP17, DLGAP3, CCDC66, ST13, LONRF2, VWA5A, ANKS1B, ELAC2, TULP4, CNBP, TUBB3, DAB2, UBTF, NF1, C4B, NOP56, GRIPAP1, PGS1, TOLLIP, GDI2, DGAT1, NAA35, AHDC1, IQSEC1, DNASE1L2, COPE, DCUN1D3, MRM2, TM2D2, MYL6, RNF111, WNT7B, OLFM3, CACNB1, BICDL1, LETMD1, AP3M2, GTF2H3, ACTR3, GPD2, LY6H, CUEDC1, MARK3, BAIAP2, UPF3A, LSM11, TUBGCP5, FZD2, MCOLN1, MSL2, LSM7, ADAM15, BAHD1, CCNJL, STARD4, WASF2, IRF8, NDUFB6, KDM6A, PCNT, EIF4H, CCNH, UBE2L3, PRRC2A, SNX6, SLAIN1, RPS24, SEMA5A, GTF2I, MARK2, CRYAB, USP9X, COBL, HS2ST1, SLC11A2, CAPZA1, RAB15, EEF1B2, TTL, TEF, APBA1, ACTA2, SF3A2, SP1, NFIX, TRIM36, FBLN2, SSRP1, NDUFA2, NDUFB9, TMEM44, BAZ1B, GRM5, TMEM177, SRSF3, DAD1, MAPK8IP2, PTPRC, FYN, PDCD6IP, OSMR, CDC42BPB, PAQR9, EMC6, RBPJ, PMM1, HMGA1, TIA1, SERGEF, COLGALT1, NUDCD2, EIF3B, SMARCA5, TPM1, PCNX2, RPS29, AP1G1, RHBDL3, MYO9B, REXO1, YARS1, UMPS, FOXQ1, CAPN1, ATF4, RAB11FIP5, TBCA, CUEDC2, DYNLT3, CSF1R, TADA3, LAG3, SLC25A5, ROCK1, CCDC106, NXT2, REPS2, PLCL2, TMEM237, SF3A3, TAF1A, GDF10, RNF8, STX18, FLOT1, FBXO11, BMI1, PPP2R5C, RGS8, WDR35, ABHD8, BRI3BP, FBXL19, FCGR2B, NFS1, FRMD4A, TMEM42, GSR, HABP4, DDX52, TNKS2, PLA2G12A, COQ10A, NAPG, TGM2, MTPN, TTC27, TMEM38A, RPS6KA2, RAN, PMVK, CLDN11, SEC22C, ANKRD28, SH2B1, CELF1, EHBP1L1, DROSHA, MTMR9, MRPL3, CPM, GLUD1, VAPA, MAPK8, MOG, TUBD1, PTGIS, PGF, POU6F1, NEBL, RAB31, AGBL3, USP20, SULT4A1, PRKAR2B, CAP1, SNRK, P2RY12, EXOC4, PXDN, COPS7A, BACE1, PDHA1, TSPAN4, OTUD7B, PPCDC, ERC1, CALD1, FABP3, SEMA4D, SPHK2, RRN3, PRMT5, KLHL7, RPL7, RPL22L1, MTCH1, BAP1, THRAP3, KDM5C, PAFAH1B2, JUN, DTNA, SERPINI1, STAT1, SYDE2, ATP6V1D, ADAMTS4, LMNA, DEGS2, SALL1, ABHD6, STOML1, GNG12, SPR, NLGN2, UBA3, PCSK2, RNF122, UNK, RNF121, PDE10A, PHLPP1, THRSP, MVD, USP16, PLCH2, MOBP, SNX5, PHF5A, KLC1, RANBP3L, ARPC1B, MAP1LC3B, PTOV1, NEK2, KCNH3, CCT3, ISY1, RAPGEF2, TFDP2, CTBP2, TFG, CPE, MYO1B, ZFAND3, RASL10B, PCYT1B, ERBB3, EPS15, PSMD2, LRPAP1, USP21, SAG, WAC, RDX, GNG4, ZDHHC20, TMED7, DGKG, ZBTB45, CLTC, CDC42EP2, HK2, BCOR, MRE11, POLR2L, ERRFI1, LGALS7, UBE2D3, GPR135, RTN4, GNAQ, ATP13A2, RPP14, HTATIP2, CNN2, TMEM179, UNC119B, MIB2, ARL8B, PSAT1, DMRTA2, PLEKHH1, RPL6, JMJD6, CSNK2A2, CNKSR3, TMEM41A, CXXC1, UBQLN4, VPS29, SEPSECS, DMXL1, SPRED1, PIP4P2, SPATA2L, ATAD3A, LEMD3, MBD3, KDM6B, TADA2A, GSN, RNF126, MYO5A, NOL4, EMC4, PIP4K2C, MYL4, PIN1, SYNGR1, ZFYVE27, CTSB, LIG4, PORCN, TMEM141, EIF4A1, MBD6, KLHL2, IQCB1, IL13RA1, PKIA, TMEM109, ARF5, RPS9, TNS3, NPDC1, HSD17B4, CDYL2, SRF, UTRN, MYT1L, ARF1, THY1, FBXO34, CASQ2, REEP6, KAT6B, DOHH, DNPEP, BTRC, ARAF, PHF23, TNFRSF1A, DAP3, NFIC, CENPB, SLC37A1, NTRK2, ETV2, H3C4, SHMT1, MFGE8, STYX, DOCK5, USP36, TMEM132A, VCPIP1, WWC1, KIF13A, CACNA1A, TNFRSF19, TBC1D12, BYSL, RORA, PRPF19, LRRC4B, ICAM5, CTDSP2, SULT2B1, CENPV, MAGI1, DGCR2, CLCN3, NDST2, PRKAB2, PRPF6, CNIH2, RAD21, PSMC4, MSC, CHCHD4, SLC39A14, PALM, PFDN4, NBEAL1, H1-10, DHX36, PTPRCAP, NDST1, SRSF1, YIPF3, FGF14, ADAM11, ZFX, DENND5A, KCNJ10, PCDHB5, PHF12, CELF5, COMMD3, ZCCHC17, GAS2L1, TEX10, MAGI3, PLEK, KCNIP1, SOD2, HS6ST2, EFNB2, KCNV1, NUP58, ZFP28, GOLGA3, CHMP2B, KCNQ1, CAMTA2, REEP2, UBE2I, ATP5F1D, SGK3, ZCCHC7, ZDHHC24, FIS1, RGS11, RPS7, RPL29, CCNI, UBE2G1, SLC66A2, PPM1A, EIF4ENIF1, WNT4, NRN1L, RNF208, SH3RF3, TENT4A, RASD2, GTPBP1, GAD1, LRRTM2, C1QB, DDX54, TCIRG1, JAM2, LRTM2, STC2, CSNK1G2, RPS16, ORMDL2, RPRM, SAP30BP, TAC1, AKAP10, SDK2, RGS12, PANK3, KPNB1, MEF2D, SLC25A22, BAG5, PI4KA, CHD4, TUBB2B, EID1, HIVEP2, PVR, ZFPM1, KLHL8, AKAP9, GABARAPL1, LRRN2, MCTP1, GAPVD1, EGR3, PGD, NR3C1, DBI, RNF19B, TOR1AIP2, HTR1D, GABRG2, PGAM2, GLS2, GATM, RSU1, RCC2, PCDH19, PTTG1IP, RTCA, PDK4, FOXO1, MSRB1, ADAMTS2, SOCS7, HHATL, SMAP1, PRR12, DCUN1D2, YY1, TMEM39B, VCAN, CLDN3, SLC38A2, ST8SIA3, HNRNPR, DGCR6, TCTA, PPIF, MBTD1, ARHGAP9, UBE2M, RANBP6, UBB, CHAC2, PLA2G4B, CASK, SMPD3, PNN, SOX5, CCDC127, ATP5F1A, MEF2A, OPN3, MXD4, PRR18, GADD45A, ABI3, WSB2, CEND1, RPL30, POLDIP3, MEN1, NCAM2, YTHDF1, ARC, PLEC, AP2B1, MAN2B1, ACTN4, CGGBP1, CACNA1B, BSCL2, KDM1A, KIF12, AAMP, KY, TMSB10, LRCH1, CNKSR2, PARD3, KLHDC2, JMJD1C, WNK2, DBP, RPL31, PCSK7, DGKE, HSP90B1, PRMT2, IER3, HDAC1, CSNK2B, UBE2D2, TMEM181, DDX18, DRC4, ARHGEF18, POLR3D, USP12, SKAP2, TMEM191C, MED14, KHDRBS1, GPATCH4, PSMC6, WDR82, WNT9B, ARHGAP5, ADRM1, PTPN14, CACNB4, RFXAP, GABARAPL2, JPT1, B4GALNT1, IDI1, RASIP1, ANAPC7, RCAN2, COX18, FRMD5, RREB1, PRTN3, SLC4A11, SETD6, SGIP1, HIF1A, CNOT2, ABTB1, PTPN6, TXNDC5, DDX49, ITPK1, TSPAN3, SCARB2, PPHLN1, GDPD1, BRI3, EXOSC5, ALDH6A1, SLC4A3, SKIC8, CLSTN3, FAR1, ORAI2, CCRL2, PPP1R9A, GRIN1, MMP24, LCOR, ARL6IP4, TMEM63B, SGSM2, CCDC124, CDC26, GTF2H5, ENG, JPH4, CDC42, RPL23A, TGFB3, TSPAN2, KDM8, ATP23, BCL2, SLC24A3, LUC7L2, PPP4R2, B4GALT6, TJP2, CDR2L, PIP5K1A, PABPC1, LSM14A, NRIP1, OGT, FHIT, GOLM2, CKAP5, TCF7, CDC37, CLTB, TIMM10, PREP, RPH3A, EIF3D, TMOD3, SNRPB, NAA50, CLSTN1, IPO11, PLP1, KLHDC9, NRG2, PTN, ANKRD11, PPP1R2, MSMO1, UTY, TNFSF8, SULF1, RGMB, PRKAG1, TSC22D3, ST3GAL2, PRDX5, CDK5, CD9, ARFIP2, NCKIPSD, ELOVL7, USP27X, SEC23B, CUTA, CLDND1, VIM, MAPKBP1, KIT, SYNE1, WIPF1, SYN1, DFFA, SON, CCNG1, BRD4, HTATSF1, PIGT, MAP3K11, JPH1, STAG2, LONP1, ACAN, RECQL, MN1, LMO1, RASSF8, KCNN2, YME1L1, DBNDD2, CTSS, MAL, VCAM1, CSRP1, RPS6KL1, JTB, PAN3, ABHD3, NDUFS2, PIPOX, NUB1, SS18L1, MYO6, CNP, VEGFB, PRKAG2, REEP3, MBNL2, RAP1GAP2, GRIN2A, HNRNPAB, TSNAX, FBXO36, ETFRF1, PPP1R12C, BPNT1, SMARCC1, COX5A, NDUFS1, LRRTM3, NPY, ZEB2, PLPP2, GRIA2, P2RY6, PURB, CPSF2, ATF2, HK1, MKRN1, AGFG1, ABHD1, TGFB1I1, APC2, CHMP1A, WWP1, SLC12A2, TXNL4A, XPA, STK4, YBX1, SCPEP1, NRXN3, GPR137, CRNKL1, COG1, SLC35F5, SCYL1, ENDOD1, BLZF1, STAMBPL1, NFKBIB, THOC7, GLO1, TESK1, CTNND1, CBX1, METRNL, GPR162, NARF, GFUS, RHOT1, FASTKD4, GMFB, SOS2, DENR, SERPINE2, PDE7A, SAFB2, LIG3, LARP1B, KCNJ12, ZMAT4, ASPH, TTR, LGALS9, TMEM121B, PLB1, ZXDB, ASXL2, MACROD2, MRPL35, RASGRF1, RPS20, ACBD3, PLAGL2, CACNB3, SPTLC1, KIF13B, PGM2, ZMYM3, SAMM50, UNC93B1, PRKACA, CEMIP2, PTPN1, IVNS1ABP, RER1, FXR2, SNIP1, KCTD11, RIGI, GFAP, PTPRE, DDX3Y, SLMAP, KNDC1, GNL3L, RANGAP1, MTMR6, SURF4, PIK3R3, LTO1, CSMD2, PLXDC1, EIF1, SRPK2, ADGRB2, NME1, ACOX1, SLC25A4, MECR, ALOXE3, SEC24B, TSC22D4, FLYWCH1, SH3BP4, KDM5B, CEBPZ, AGAP1, ASB16, THOC1, CAMTA1, CMTM5, ELOVL1, TNFAIP3, DSTN, CLASP2, RPS25, CGREF1, TMEM183A, RAB10, OTUB1, PNCK, SYT12, KCNJ9, KIF27, AKT1, IGFBP4, DCTN1, NXN, DDIT3, NRGN, UBA7, SLC29A1, MBP, DZIP3, PITPNM3, LIN7B, CLMN, MTF1, TMEM160, SLC52A1, TMED5, GIPC1, ARMC9, ZBTB48, TBL1XR1, CLIC4, SLC14A1, CAT, BANK1, FBXW4, KANK1, PEX5, STX3, NUP85, GABRA4, CARM1, USP3, TMEM161B, SYNPR, TAMALIN, FKBP8, DYRK1A, NOL3, EIF3I, CDC34, HEXB, CNOT6L, PIP4K2B, CDR2, RWDD2B, SMAD2, SNRNP40, KCTD13, TMED10, IER5, SCN8A, CTNNB1, MAP3K12, LACTB2, TUBA4A, SIN3A, GUF1, TIPE1, FCHO2, ACSL6, NDUFV1, REEP1, ILF2, LRFN4, XIAP, AIFM3, PIAS4, ZNRF3, HBEGF, EPS15L1, FTH1, SYNDIG1L, GPAT4, SRSF2, TMEM167A, GRM8, TCEAL3, SLCO2B1, NDE1, GPBP1, IKZF1, SLTM, POLD1, METAP2, STAT5B, PCMTD1, ITPKA, NCOA4, BUB1B, PIGF, GADD45G, VKORC1, MEGF9, PLEKHB2, ZDHHC18, CRAMP1, MAGED1, CHN2, OAZ1, DAB2IP, YWHAQ, TRIM59, BCL2L1, USP32, KCNQ2, NIPAL3, CTNNBIP1, ARHGAP15, HECA, AARS1, TRIM23, SLC71A1, UBE2Z, EPC2, BZW2, XPC, CYP46A1, CDK16, DDX17, WDR19, EFNA3, CILK1, NFYA, HOMER2, NUP50, TREM2, DCTN6, MXI1, SYT9, PPAN, CDH10, PPP1CB, ABCB9, LANCL2, CD14, CLIP4, PDP1, GPD1, RNF185, RANBP17, BCL2L2, PRDX6, CSAD, HSPA4, VPS53, HADH, PTPRZ1, RPS6, DLST, TRNT1, AIP, CHRD, ARHGEF10, SMYD2, SLC39A1, WDR37, RBM26, YPEL3, RNF13, MGLL, SOX17, TMEM144, TPCN1, UGP2, DNAJB1, IP6K2, NAB2, CEBPA, BAIAP3, NDUFA10, CSF3R, POU3F1, QPRT, SLC5A9, PHF11, DRP2, DDX50, KLHDC8B, MPP3, KCNIP2, MAPRE2, FZR1, EIF5, PTPRD, AHCYL1, BOLA2, NEXN, NUF2, DDR1, LYNX1, VPS18, AFG3L2, CASC3, GTF2F1, TMT1A, POLG, VPS13D, SCG3, PEBP1, PER3, NTRK3, TFPT, IFT27, BIRC2, NDUFB4, TMEM39A, NF2, RNF6, RGS9, ZRANB2, RPL7A, DHCR7, CCBE1, MARCKSL1, AP3D1, ARL4D, PSMB5, EXOC8, TAF1C, CALM1, DLG3, L1CAM, MATR3, EIF3F, PEX19, SCN1A, SIN3B, CERT1, LRRN1, SHANK3, ATOH8, SLC25A1, CCL27, NOB1, FZD3, NDUFA11, MDH2, KBTBD7, SV2B, FASTKD1, UBE2F, TYSND1, BCR, MDH1, IGF1R, TCEA2, PIGS, EEF1A1, UBC, CNTD1, TTC9B, SOWAHB, CYB5R3, NSD2, PHKG2, SNCA, SOX10, L3MBTL2, TAOK2, PURA, RAB6B, RORB, LIMK2, ITGB5, GNL2, EGR1, OLFML3, PSMA7, IFI35, TOP2B, BCAS1, AGTPBP1, SLC35A5, ALKBH7, WDR53, EIF2B3, SF3B1, KCNE5, HDAC2, MLLT1, GLRX3, ETNK1, SPTY2D1, MORF4L1, WDR1, ADGRL3, ICA1, MED24, ABHD4, CSNK1D, ARAP1, DACT3, SH3GLB1, PHPT1, BRD3, ERMP1, HDAC4, PCDHB16, SYNGR3, GLRX, UBA52, CSNK1A1, MRPS2, DIABLO, ADAMTS3, CEP41, ENPP6, RBM39, MAP3K9, LPCAT4, CPLX2, PTPRN, GAD2, ADPRH, GNAZ, MAP4K4, ANK3, YWHAB, TAS1R1, PHC2, AUTS2, BEX2, SLC10A3, MAG, ATP6V1B2, AHNAK, CKAP4, GALT, UCHL1, NRF1, FBXO7, UAP1, IPO4, STK38, RPS2, ITCH, ATG9A, DLGAP1, TOM1, PUF60, KCNQ5, HNRNPDL, ZFYVE19, DNAJC16, PUM2, MAT2A, RIMS4, BTBD9, ABCA3, SNED1, RNPS1, CHGB, BMF, RIOK1, SLC25A29, CD53, CCNF, SLC35E3, STOX2, UBE2E1, TRIM32, UBQLN2, ITSN2, EID2, PCP2, HNRNPK, LBH, WDFY3, TRPM7, RGS7BP, TMEM97, YIPF4, OXCT1, ERBIN, FUBP1, ITPR1, BRSK2, SF1, LYL1, CREB3, SOX12, MMD2, SH3BGRL, PPP2R1A, CPD, NT5C2, POLM, CDKN1B, LHFPL4, PJA1, KLF4, CLCC1, ZMYND11, RBCK1, ARHGDIA, LRRC45, TLE6, PFKFB4, ADI1, DLG1, PEX14, ID3, NACC1, SLC60A1, RNF19A, SLC1A3, SPOCK2, CYFIP1, TLN1, PCBP3, MRAS, TFPI, PLXNB3, PTMS, USP15, UBL3, NACC2, PSMA1, SEMA6B, GIT2, FBXO22, CCDC77, UQCR11, ABCG8, GNG10, GNA13, CCDC82, PTGES2, HYOU1, APLP2, PAICS, COPS3, TUSC2, ING1, NUCKS1, SART3, TTC1, DOCK3, NABP2, IARS2, RAB11FIP3, CD44, OLIG2, DNAJC19, IRX1, SCAPER, TMEM176B, TBPL1, CRMP1, ZDHHC21, PTBP1, INSR, MYBPC3, RIC8B, DAND5, TRMT5, KIF3B, ADIPOR1, EIF4E3, CERS2, TRO, PCNX1, SMG5, COQ7, RAPGEF4, SNX11, NCK2, SLC1A4, LDB3, CACNG2, NUDT3, KCNS2, PPP6R1, PPFIA3, UCK1, PACS1, ARMC7, LONRF3, MKKS, SYT5, TUSC1, MRPS25, DEGS1, MATK, RNMT, ACSL5, SACS, RASL10A, NDUFC2, DRAM2, RNF11, PARD6A, PCDH7, CDK11B, SMUG1, FBXL15, POLRMT, FNTA, FSD1, SUZ12, STT3A, FOXK2, ZCCHC14, MRPS12, USP8, TERF1, PDCD10, GTF3C1, ST8SIA4, SESN1, DOCK8, MEMO1, PLD3, CDC42EP4, CD151, RTN2, CLU, SLC25A19, TRIM46, PRMT1, NHERF1, RNF26, RFNG, NSUN2, TIPRL, IGFBP5, USPL1, C1QC, ADNP2, WIPF2, TEX264, TMEM33, WDR41, AQP4, DNAJB4, EWSR1, GGA3, AGGF1, RNF41, DNAJB6, FBXL5, BMPER, STMN4, AACS, UCP3, KDM2A, RAF1, CCT2, PIM2, CDH13, LHX6, SYNJ2BP, RAMP2, RAB8A, WDR47, RNF157, DDX3X, CTR9, ZFTRAF1, PHKA2, RHBDL1, PSMD6, TAF7, GSTO1, MRM3, PSMD13, GOLGA1, YIF1A, ELMO2, TGS1, ACTR8, PTK2B, FNIP1, APBB3, GSTA4, EXOSC3, PCMT1, ABCD2, SNRNP70, PHF1, IDH1, LZTFL1, FRAS1, EIF2AK2, CAMKK2, ROCK2, B3GALT1, ACACB, SAMD11, MAST3, BCL10, TIMP2, THRB, SYVN1, SERINC1, MORF4L2, SEC31A, SH3TC2, MIF, SREBF2, ARHGDIG, UBFD1, COX7A2L, SELENOP, YWHAE, TAF15, HDGFL1, PTBP2, EGR2, DNM1, TMEM184C, TSPAN13, GPR107, ASIC1, ATE1, HCCS, LY86, POLR3E, ARK2C, SUGT1, SLCO1C1, SFTPC, FOXP2, CLPB, TSPYL1, EIF2S2, SNAPC4, FARP1, FUT9, FBXW7, SCMH1, SST, RAVER1, CHRM1, CASKIN1, GRM4, KCNH2, ELMOD3, DCUN1D1, NKIRAS1, DOK5, KMT2E, A2M, PSMD3, CLCN5, KCNMB4, ZRSR2, DAB1, PTPN2, POMP, ERC2, WIPI2, NFE2L2, USP25, TMEM68, NUP62, SCP2, UBXN6, ADCY3, TBC1D15, ZC3H7A, FARS2, CD99, TRAPPC6B, PPM1D, ITPR2, PRKAA1, ATP8B2, SLC9D1, RLIM, SAFB, TSPAN31, MRPL38, OLIG1, SNN, SLC41A1, LETM1, RNASE4, MAP2K7, ITM2B, PITPNM1, LRRFIP1, USO1, CPNE3, VAMP7, MAF, RAB4B, SHF, CCT7, CDC50A, PTK2, ATP8A2, DOCK4, TMEM86A, SESN3, PTPN11, MOSPD2, FCHO1, RHOBTB3, NUBPL, SLCO3A1, TMCC3, SEMA3E, CNOT6, SLC12A9, CTXN3, STOM, PLEKHA3, MAZ, ZKSCAN3, LAMP1, SEC61A1, BET1L, ARHGAP1, CORO2B, CCNY, PTP4A1, HMGB1, SLC44A1, TRAIP, PRDX1, STUB1, DAG1, ZDHHC7, ADGRB1, CIAPIN1, CD37, RRM1, SURF6, CCDC34, SNURF, CD81, LMTK2, ERGIC1, TKT, SLC26A8, ZFYVE1, EMP2, CNOT8, PRKG2, BRAP, NMRAL1, FASN, H3-3A, TOMM20, WDR33, PAPOLA, PRKCA, CPOX, PHF3, RAC1, AGAP3, TCN2, KCNK3, FOXN3, SCN2B, ADAP1, SYK, SENP2, ARF4, PRELID1, RAB3IP, ASXL1, AURKAIP1, NISCH, NOL6, CD109, STXBP2, STAMBP, TCEAL9, EPN1, SIRT2, MKRN2, GLRB, CX3CR1, PHTF2, USF2, DNAJC15, ARMCX3, RANBP1, COXFA4, TULP3, TRPV2, PRKAR1A, SENP3, RIOK3, MRPL4, RPL13A, SORBS1, KCND1, AGPAT3, LTBP4, DYNC1LI1, NUMBL, PDLIM7, ATP5MC1, ARHGAP30, ITGA9, MAP2K2, UAP1L1, SYNJ2, BLOC1S4, PROM1, VPS37C, TOR1B, NUP107, STX1A, SNX33, MYO1C, MXRA8, GTF2F2, MON1A, MMP14, P4HA1, RAC3, CTSO, FOXN2, RBM15B, EDNRB, HAND1, RPS13, HERPUD2, PAQR8, SIGMAR1, KCTD3, RUNDC1, SBK1, HNRNPC, PRRT3, PIGX, IMPACT, CCDC39, UNC13A, PRMT7, FOXP1, KRIT1, SELPLG, GRSF1, CBS, TRPM4, DAGLA, IMMT, KLF12, FBXO30, SCRN3, TTC28, RAB2B, TMED2, INO80E, PCDH10, IFITM1, NEDD4, PTPN13, KLHL13, DNM2, CLDN14, RAI14, ABCA1, HEY1, INPP5F, LAMP2, AK3, DCTN2, TFIP11, DEDD, ARHGEF12, ZFAND2B, ECE1, RCAN1, MLXIPL, ANKRD54, ANKRD35, ADORA1, EPM2A, GJA1, GCN1, NCK1, RRAS2, MPC1, KCNC1, NT5M, AMMECR1L, NIN, TCEA1, SORBS2, NFKBIZ, LZIC, CDC73, CDC5L, GOLGA7, SOX11, CBFA2T2, OAZ2, ABI1, NAT10, BTBD2, GRIN3A, RANBP3, LDLR, SLC8A2, SMARCA2, EHMT2, MYO7B, FMNL2, UTP3, PSTPIP2, RUSC2, SOCS2, RAB5A, EIF4E2, MPHOSPH10, NLGN1, CTSD, OSBP2, HNRNPH2, KIFC2, RAB27B, B3GAT3, MED1, ALS2CL, TRIM9, NIFK, SUPT3H, NUDT8, TMEM47, IL6ST, NCOA2, BBX, OSBPL9, CIB2, RUVBL1, FXYD7, ZDHHC6, XPO6, PRDM4, VPS35, NEU1, HELZ, SRP14, DIO2, CNTN1, SRD5A1, TBC1D20, MTIF3, POLR3F, DAPK3, SACM1L, GPS2, LYPLA1, CPNE9, COX8A, RPS21, CAPN15, NBEAL2, RASGRP3, FRMD4B, PPP2R2B, FXYD6, RNF170, SPAG9, GMEB1, MANEA, HTR7, PPP1R16A, YTHDF3, RABEP1, STMN2, LRRC3B, PJA2, TMEM41B, GJE1, TRIM33, NDFIP1, E2F6, FAS, ABLIM2, ABCF1, GRIK5, MKS1, CTTN, FUCA1, MPHOSPH8, HADHB, KCNF1, NXT1, OTUD6B, PRDM16, SNX13, SNX14, SPATA6, TNNT1, TSN, LRCH2, SSBP4, ARAP3, TMEM163, PARK7, RPL13, AKAP1, USP11, UBAP2L, CRTAC1, NOLC1, GPER1, LASP1, ST3GAL5, CMPK1, PAK1, HACE1, TXNRD2, UBE2Q1, GPRIN1, UBN1, CRYL1, RC3H2, PLEKHA1, BMAL1, RUFY3, GUCY1A1, TFB2M, KIF5B, CLVS1, MAEA, CAMSAP1, DUSP14, GPX6, SYNPO, CCT6A, DDX39A, EXOC6, WDR74, DDX24, RRP1B, PSMD4, MARCKS, MAPK14, LYPD6, EFNA5, RGS5, ADD1, EMID1, TCF4, TMEM186, ACP2, RPS4X, SIL1, DMD, FKBP3, PHYHIPL, KHDRBS3, B2M, OLFM2, MEPCE, THOC2, SRSF6, COX5B, LRSAM1, COMT, ACAD9, OTUD3, MXD3, PARP3, TAPBPL, GPM6B, CDC42EP5, PEX12, KDM4B, ARHGAP26, TOMM7, GSPT1, STK11, TMPRSS6, PLPP3, CCDC117, BMP2K, SSR1, HS6ST1, ZFPL1, ARRB1, DCAF7, RBM4B, CPSF6, IPO5, SPARC, PRRG3, CADM2, EIF2AK1, DR1, BTF3, PDGFRA, QRICH1, MAFG, PNOC, LAS1L, HMGCR, GFOD1, PLTP, IPMK, MAPK10, TIPIN, PYCARD, STRAP, DNAJB5, LMO7, SUPT4H1, HSD11B1, STAT5A, DYNLL1, MLLT6, ATP13A1, FBXO9, MLF2, TBCB, RASD1, ATXN2, B3GLCT, SERINC3, UTP14A, CDH2, LAMTOR3, SNX19, TSEN54, KLF16, HEXIM1, HCFC1, AGTRAP, ABT1, CDK10, URM1, RUSC1, UBE2O, PPM1B, FASTKD3, FOXJ3, SLC25A15, SNX4, SLC25A51, SEMA6A, AGO1, GMFG, TXNRD1, CNDP2, LAPTM4B, KLHL28, SHH, SCARB1, PPP3R1, CALB2, RNF44, ARIH1, ZDHHC2, COX7C, TPT1, POLR2H, SGTA, SRSF11, USP53, EFNB3, ANLN, KPTN, RTL6, SLC22A17, TPM2, PNPLA3, CEP95, DDC, IVD, PSMD14, DNM1L, ARHGAP6, GRB14, PREB, C1GALT1C1, ARF3, CHD3, ARHGAP4, GFRA4, ATP6V1A, CAPN5, MPZL1, CDHR1, PKNOX2, NR1D2, IFT20, ST18, CCDC22, GNG3, SPG7, EGR4, NRBP1, C1QA, PANK2, FJX1, GPM6A, ZMIZ2, GPX7, MCHR1, SOCS5, UBE3A, LDAF1, KCTD1, DCLK1, SMARCD1, ING5, ULK3, DBN1, TTC22, RRP1, OPA3, USP45, CORO7, ASB13, PACSIN1, COX19, TOP3B, FBXL17, TRPC1, JAM3, SNX16, DUSP3, STARD5, CYCS, DCAF5, RPRML, PLXNA3, TPM3, EIF4G2, ATP5PB, TPP2, CDK5R1, BNIP2, MAPK8IP3, VPS37A, RPL10, IGSF8, STX6, THAP2, ABLIM3, APC, GPRC5B, BICD2, PFKP, MASP1, JAKMIP1, DNAJC6, CDC42EP1, RTN1, SLC35A2, ABHD13, SPCS2, ACTB, EIF3C, SCAMP5, PLA2G7, RBKS, ABCC8, PCBP2, CTDNEP1, PIP5K1C, NCBP2, TMEM98, UNC45A, TRIP12, OLFML1, SORT1, RBX1, HSPA8
Column: 12864_2013_5470_MOESM1_ESM.xls-MPTP_Striatum_GSE7707-gene

Paper: PMC4046673 (part 2 of 4)
